Gene lists read by software from the paper's tables and supplementary files (Rummagene). Names were converted to human gene symbols, whatever the organism studied; row order is not kept.

Genes (67): SERPINE1, GADD45G, COP1, CCND2, ATM, PERP, CCNB1, GORAB, CDK6, IGF1, TSC2, THBS1, GADD45A, CDKN2A, PMAIP1, CASP3, TP53I3, TP73, SESN2, RPRM, SESN1, SFN, ATR, PPM1D, BBC3, CDKN1A, BID, CDK1, CCNE1, FAS, SHISA5, CD82, RCHY1, SIAH1, IGFBP3, CDK2, SESN3, CHEK2, CCNE2, MDM2, GTSE1, CHEK1, CCND1, RRM2B, TP53AIP1, EI24, CCNG2, GADD45B, MDM4, PTEN, TNFRSF10B, DDB2, RRM2, CDK4, CASP8, STEAP3, BAX, APAF1, CCND3, CYCS, CASP9, CCNG1, ZMAT3, CCNB2, SERPINB5, TP53, PIDD1
Column: v1.xml-Table_2-Gene_Name

Genes (11): GTSE1, THBS1, STEAP3, IGF1, CCNB1, TNFRSF10B, RRM2, CDK1, CDK4, CCND1, PERP
Column: v1.xml-Table_3-Gene_Name

Paper: PMC6274615
